Paper: PMC5172536
Gene lists read by software from the paper's tables and supplementary files (Rummagene). Names were converted to human gene symbols, whatever the organism studied; row order is not kept.

Column: pgen.1006486.s009.docx-0-Gene
Caption: were assayed in pulls from four mice. Primers are listed in the supplementary material (**S1 Table**)  List of primers.(DOCX)  Click here for additional data file
Genes (13): APOD, ELP1, ELP3, KLK6, MAG, MBP, NCAM1, NGF, PPIA, REST, SNCA, STMN2, TUB
